Gene lists read by software from the paper's tables and supplementary files (Rummagene). Names were converted to human gene symbols, whatever the organism studied; row order is not kept.

Genes (30): CD14 IFI44L LYN CCL8 MARCKS VNN2 OAS1 HERC6 SGK1 IRF7 ISG15 HERC5 IFITM3 IFIT1 HELZ2 RSAD2 IL24 S100A8 EPSTI1 OAS3 MX1 LY6E S100A9 EIF2AK2 IFIT3 IDO1 PLSCR1 IFI44 IFI6 BASP1
Column: v1.xml-Table_1-Symbol

Paper: PMC2920999
